Gene lists read by software from the paper's tables and supplementary files (Rummagene). Names were converted to human gene symbols, whatever the organism studied; row order is not kept.

Genes (10): APOC3, B2M, FCN2, GC, HABP2, IGFBP3, IGLL5, PGLYRP2, PROC, PZP
Column: 41392_2021_802_MOESM1_ESM.docx-2-Gene_Symbol
Caption: of the patient and control participants in the study are summarized in Supplementary Tables **1**  Supplementary Materials

Paper: PMC8738761
